Source: Rummagene, which extracts columns of genes from supplementary tables. Genes are given as human symbols even where the study used another organism, and not in the table's order.

Genes (14): CARS1, DGKD, ECSIT, EEIG1, GEMIN5, GTF2F2, HAGH, KLHL29, MFAP1, NCR2, RP1, RPS20, ZGPAT, ZNF217
Column: 13148_2024_Article_1662.nxml-Table_2-Gene_symbol

Genes (30): ACTG1, AKIRIN1, BCL3, BRPF3, CIMAP1C, CNOT6L, COBL, CWC27, EHBP1L1, GMFG, GSE1, KDM4B, LSM2, MME, ORAI2, PARP10, PCDH9, PPP2R2B, PRDM16, RASSF4, RBPJ, SAPCD2, SETD1B, SLC29A1, SLC8A1, UMAD1, VPS52, VSTM4, XYLT2, ZFPM1
Column: 13148_2024_Article_1662.nxml-Table_3-Gene_Symbol

Paper: PMC10976833
